Source: Rummagene, which extracts columns of genes from supplementary tables. Genes are given as human symbols even where the study used another organism, and not in the table's order.

Genes (9): SMC2, RAD21, NCAPH, STAG2, NCAPD2, SMC4, NCAPD3, SMC1A, SMC3
Column: jkad058.nxml--Chromosome_axis
Caption: progression/cell cycle, double-strand break (DSB) formation and repair, and proteins required for crossover formation (**Table 1**)  Selection of potential meiotic homologs identified in B. moriMSH4MSH5MLH1MLH3RNF212HFM1/MER3NARYA–

Genes (10): MCM8, RPA1, MRE11, RAD51, MUS81, DMC1, RECQL5, RAD50, ATRX, NABP2
Column: jkad058.nxml--DSB_repair

Genes (5): MSH4, MLH1, RNF212, MLH3, MSH5
Column: jkad058.nxml--Copromoting_proteins

Paper: PMC10151401
